Paper: PMC2636547
Source: Rummagene, which extracts columns of genes from supplementary tables. Genes are given as human symbols even where the study used another organism, and not in the table's order.

Column: v1.xml-Table_2-Isoform_synonyms
Genes (5): DUOX2 NOX3 NOX5 NOXA1 NOXO1
